Gene lists read by software from the paper's tables and supplementary files (Rummagene). Names were converted to human gene symbols, whatever the organism studied; row order is not kept.

Genes (26): GAPDH, CALB1, SLC34A1, NPHS1, HOXA1, LCN2, AQP6, HOXD11, PDGFRB, EMX2, LHX1, AQP2, RET, GATA3, MEIS1, SIX2, TBXT, KCNJ1, SCNN1G, GDNF, CLCNKA, HAVCR1, HOXA11, ATP6V1B1, SLC12A1, SLC12A3
Column: NIHMS1657014-supplement-4.xlsx-Sheet1-Table_S1_Primer_pairs_used_in_this_study
Caption: **Table S3**

Genes (487): TUBB2B, ISOC1, BACE2, PROX1, ATP6V0B, GCA, TACSTD2, NDUFB10, NUCB2, MRPL22, DPP4, ILK, ATP12A, PPIE, SPCS2, ATP5MG, NUDT17, ATP1B1, HOXD3, PFKM, IGFBP4, CD9, NDUFB9, ERCC1, MT1X, SPNS1, UQCRH, MAGED2, ITM2C, YARS1, CTSL, DNER, UBE2L6, ENO2, HSPA5, AKIRIN1, KCNJ15, PPP2R1A, HADHB, SAT1, CMTM8, CALB1, GNG11, PRR15L, NDUFB11, COX6B1, NDUFS5, PTOV1, NDUFA6, SLC25A3, NDUFA9, AQP5, RENBP, MT1G, LRRTM1, BAMBI, METTL25, PAPPA, HS3ST1, HEPACAM2, SLC3A2, MT2A, PSMC4, CAVIN3, BCL9, PDHB, MAD2L2, UBE2H, CISD1, TUBA1A, RPRD2, ZNF467, NDUFB6, PCSK1, PRDX4, ATP5F1D, CD63, MRPS7, COL1A2, SNX10, MYH10, CBR1, CIAO2B, REXO2, CKB, ATP5F1B, VPS9D1, PFDN2, FAM171A1, UBC, CLDN19, DESI1, CLDN7, TMBIM6, EIF3K, MCCD1, ARSL, ERICH1, COL18A1, ARL4C, MARK4, NPHP1, VEGFA, COX7A2, ATP6AP2, FLOT1, MT1H, CYC1, ATP8B1, PPP2R2B, TSPAN3, PSMB1, AIFM1, ACOT2, EPHX2, TSPOAP1, HOOK1, CUTA, EMID1, CAPZA2, PSMB5, CNPPD1, IFITM2, NDUFAF4, SNAP23, NDUFA3, HSD17B1, COX8A, DDOST, GBA2, PSMA7, SRI, FHL2, RHOB, APLP2, PGF, CLEC18B, AIF1L, IFNGR1, HAGHL, PIGH, CBR4, TMEM147, MDH1, FXYD3, NUAK2, ANKS1A, SH3BGRL3, HOXD8, COX6A1, SAR1A, SPINT1, FXYD2, DSEL, TMA7, ETFDH, CLDN6, SDHD, PLOD2, NDUFB4, FABP3, TMEM213, PDHA1, MTX1, SERPINH1, KPNA2, NREP, PCCA, ANKRD10, SEC13, UQCRC1, NEFL, CCT3, KLK1, HINT2, TNRC6B, NMRK2, CLDN10, HEBP1, NDUFA1, TJP3, SUCLA2, PRDX3, CPNE3, TXN, SEMA3F, CADM4, FN3K, CSRP2, FAM131C, TMEM59, CRIP1, PSMB3, TMPRSS4, ADGRL4, NDUFA12, UQCRFS1, MAL, RNF5, FAM162A, DCXR, COPE, TUBB3, LGMN, ATP5F1C, RBPMS2, MELK, AIMP2, VDAC2, VAV3, KRTCAP2, FADS2, EGFL6, NDUFV1, CAPG, CCT7, DUSP9, ACAA2, ATP5PB, MT1E, PKM, TSR3, GPI, CNP, CA12, COA3, HOXA10, NAA20, CYCS, CLDN3, CDH16, PHGDH, NDUFA10, UQCRB, ECH1, SCUBE3, DYNC2LI1, TUBB2A, LRPAP1, GAL, PRSS8, COL4A3, TSPAN6, GHITM, SHMT2, PRPSAP1, COL6A1, DECR1, GCGR, ALDH2, VDAC1, NPEPL1, NDUFV2, NDUFA8, ZYX, ZNF503, FUCA2, TCF19, SDHB, PTGDS, VCAN, NUDC, NDUFB7, YBX1, ANXA11, RPRM, ZBTB25, CLEC18A, CA2, PLEKHA1, MRPS24, TPI1, KRT17, HOXA9, SEPHS2, MTX2, MIF, ACO2, WWC2, PHPT1, SERGEF, MRPS15, HSPD1, ELAVL1, ERBB4, COXFA4, COQ9, PPP4C, LAMA1, TXNL4A, CRIP2, DHRS7, UNC50, CS, GALK1, ATP5PD, ARHGAP8, RBBP7, NDUFS8, MYL12B, ST6GAL1, PDXK, THY1, EIF1, LDHB, ATP5MC3, NDUFB5, ECI1, SLC25A5, NTN4, ENDOG, PPIB, PRCP, CCDC124, HSPA9, NDUFA5, GLB1, PRDX2, MFAP2, AQP2, MAGEF1, SSBP3, ASGR1, HACD3, BDH2, HSP90B1, PTGR1, TUBB4A, ADH5, DEFB1, KLC1, CRYL1, MECOM, CEBPD, GOT1, VAPA, LMAN2, ENO1, APOE, SLC25A4, PSMD13, TUFM, COX7B, CKAP5, RPN2, SMARCA4, SELENOW, HSP90AA1, NDUFS3, PLA2G6, ATP6V0D1, IDH2, NPC2, EPCAM, SLC25A11, ILF2, NUDT4, SMIM24, CPVL, GABARAPL1, PLAU, CCNB1IP1, TOMM5, LIFR, SLC26A7, ACYP1, TIMM50, PNP, ETFB, SLC7A5, RASSF7, PSMB6, COPS5, CRYZ, AFP, PKP4, NDUFS7, UBAC1, CTBS, TIMM44, KLF6, SLC29A1, RASGRP1, BLVRA, SERPINF2, C1QTNF6, PHB1, COPS6, CHCHD2, CHCHD10, TSPAN1, MRPL2, PNKD, FHOD3, APP, PSMD8, COX6C, ATP5MC1, BSG, RAPGEF3, COX5A, SLC25A6, MDH2, TMEM161A, SMS, NUDT5, HSD17B14, ATP6V1B1, ACAT1, MRPL41, MRPL34, WFDC2, COX5B, GAL3ST1, ATP6V0A4, COX4I1, TMEM177, ATP1A1, LAP3, NDUFS2, CD24, PLCD3, ITM2B, KCNJ1, HOXD9, UCHL1, ATP5F1A, ITPKB, HSPG2, TMEM37, MMP7, PTP4A2, HCFC1R1, PDIA3, PSMA5, PGK1, MPC1, UQCRC2, LGALS3, MTPN, FOS, COL4A1, MRS2, AMN1, TCN2, PPP1R1A, TACO1, GPRC5B, TMEM52B, TRAP1, IFITM3, PPIC, LAMTOR5, MRPL39, SAT2, UBXN4, MRPS18B, SMPD1, HNF1B, COL4A2, SERPINA5, MT1M, ATP5PF, TUBB4B, POLR2L, RCN2, PLD3, MT1F, CTSA, LAPTM4B, CRYM, NDUFA13, GSTM4, IGFBP7, PRDX5, SUCLG1, SFRP1, TMTC2, SPP1, GLIS3, CAPNS1, ODC1, TAX1BP1, ZNF385D, CLSTN1, NDUFAB1, HOMER3
Column: NIHMS1657014-supplement-3.xlsx-pseudotime_gene-Gene_name
Caption: 493 differentially expressed genes with the majority of these present in the IC trajectory (**Table S2**)

Genes (51): ZNF347, FOXP1, HOXA3, PATZ1, KLF2, SOX6, TOX3, PHTF1, NFIB, FOXQ1, AFF1, HMGA2, ZNF707, KLF6, ZNF827, HMGXB3, TOX, TFDP2, TSC22D3, REST, YBX3, CTCF, TFCP2L1, LHX1, ZFP36L2, ZNF605, ZNF511, ELF4, ZHX3, SOX5, ZNF688, PRDM11, PLAGL1, ZNF500, ZNF146, ZNF580, ZNF423, FOSL2, BMAL2, ZNF292, MEF2C, ZNF608, ZNF589, REL, NR3C1, LRRFIP1, ZNF823, STAT1, FOS, PAX8, HOXB9
Column: NIHMS1657014-supplement-2.xlsx-trans_tf-TF_names
Caption: 51 transcription factors (TFs) that were upregulated during PC/IC differentiation (Figures 5D and 5E; **Table S1**)

Paper: PMC10122187
